Paper: PMC6590048
Gene lists read by software from the paper's tables and supplementary files (Rummagene). Names were converted to human gene symbols, whatever the organism studied; row order is not kept.

Column: jcav10p2885.nxml--Gene_symbol
Caption: RNA family. Genome-wide statistical analysis promoted the discovery of circRNAs in multiple cancer tissues **1**  Dysregulated circRNA in digestive cancersARHGAP26RPPH1SERPINB5GDASPECC1PRKCIABCC1CACNA2D1CNIH4STILCDK6ACVRL1
Genes (11): ABCC1, ACVRL1, ARHGAP26, CACNA2D1, CDK6, CNIH4, GDA, PRKCI, SERPINB5, SPECC1, STIL
